Source: Rummagene, which extracts columns of genes from supplementary tables. Genes are given as human symbols even where the study used another organism, and not in the table's order.

Genes (363): ZSCAN1, YEATS4, PTGES2, WNT3, NPM3, GPI, KBTBD6, GALNT16, PACSIN2, ZNF57, RNF112, PIP5K1B, SEZ6, MRTFB, GRIN2A, MED16, UBL3, SEL1L, ZNF33A, SLC35A2, RRP1B, USP47, ADCYAP1, ABCA3, CATSPERG, TRIM9, KATNAL1, NETO1, CWF19L1, TMEM255A, PGK1, HACD3, SPRYD4, SIPA1L3, RUSF1, ADAMTS8, USP10, WAC, PLD3, PAK5, ZFR2, MTMR4, AVP, CLEC16A, PTPRT, SLC38A6, HS6ST3, ELK1, PHF20, JPT1, RTN4RL2, LEO1, GABRB3, TLK2, SEPTIN3, KRT17, NOTUM, RIOX1, YARS2, CALM1, PARG, THY1, ANKRD27, OR2C1, SLC25A16, SULT4A1, DCAF11, SPTAN1, ABCC8, SC5D, GNB3, KIF20B, FBXL16, SLC6A15, MORN4, WDR25, RNF20, TMEFF1, GOLGA2, SAMD10, SNAP29, TBKBP1, SLC16A7, SLC32A1, SPINT2, TMEM121B, NEURL4, REX1BD, SUMO3, TBC1D24, NUDT4, CIAPIN1, PJA1, IPO4, ENTREP2, TCEA2, SH3KBP1, TUBB4A, B3GNT4, TTLL1, C19orf12, SYP, RASL10A, FAM216A, TMEM8B, DENND6B, DET1, PDPK1, ASGR1, XYLT2, RIC3, PUS7L, DCAF10, RHEBL1, ORC6, PIP4P1, CBX7, MOCS3, MRPL10, ZNF267, MAL2, CPLX3, ST8SIA5, TMUB2, SLC45A4, DESI1, PGAP4, TUSC3, NLRP2, GID4, ATP8A2, STK32C, TDRD9, KIAA0513, CACNG5, ANKRD13D, EPN3, FOSB, SLITRK5, PGRMC1, SCYL1, RAB40C, ZNF331, NDFIP2, C2CD5, ZNF839, KCNA5, CLTC, BPNT2, NUAK1, GSKIP, GEMIN7, GOT1, PGP, IL17RA, AZIN1, GCAT, OTUD7A, MTUS2, CDK8, UBE2S, ZNF215, ULK3, SIX4, NFE2L1, HSD11B2, ZNF778, MAGEL2, ZNF829, SPRED3, UBE2Z, GNAO1, GPR107, TP53TG3D, PDCD2L, LHX6, GPR137C, ZNF821, GNB1L, SCARF2, LETMD1, DDX54, AKAP8, PSD, TLE5, DACT1, UBE2W, MAP6, TRIP11, DNAAF2, APAF1, TNPO2, CENPP, RRAGA, ZNF235, ARK2N, CABYR, TTLL12, HEATR3, SLC25A22, ERC1, C2CD4C, TEX29, PDCD7, UBE2L3, UBE2I, VSTM2B, CCDC106, SEC14L4, SYT12, CDKN3, RAI1, SCRT2, ST13, RASSF7, ARHGAP35, PRSS8, DOC2B, SLC9A7, UBAP2, AQP7, ALOX15, DAGLA, ALDH1B1, C1QL3, PIWIL4, SIRT3, ZNF470, OSBPL8, ZNF106, LARP4B, METTL2A, KRT8, SLC7A6, SMG8, SYT7, SYNGR4, KCNK4, PI4KA, TMLHE, EPX, SPATC1L, RNF41, LRFN1, ZNF668, PARP6, EEF1A2, SHD, ALG8, TP53I11, LYSMD4, ANO5, ZNF835, KPNA3, ZNF574, NECAB2, PISD, MARK4, ATP2A3, B9D1, TMEM132D, ZNF575, CASK, INSC, GFOD2, ASB6, OXGR1, MTDH, M6PR, SPINDOC, COCH, BMAL1, RNF113A, ESYT1, ANKRD2, NF2, ZNF512B, ADSL, DOP1B, CRYM, MSL3, BBIP1, SERGEF, FLRT2, HYLS1, SOCS7, CILP, LRRC56, MAP1S, CA9, KRT18, ZNG1C, UBL4A, GPR173, POLD3, NPIPB12, SYT1, PTHLH, LMO7, HEXIM1, FAM110B, NRSN2, MCU, ARVCF, PLBD2, ZNF174, LASP1, ARHGEF17, PKP3, BRCC3, MMP17, TSC22D3, ZPR1, AP2A1, FBXO34, LBHD1, RYR1, ALOXE3, FMNL1, CCDC144A, PCP4, SLC5A3, WASHC2C, STN1, SACK1D, TLCD3B, SLC35E1, EFNB2, NCS1, ATXN7L3B, SGSH, PDXK, GALR1, MAP3K10, PNCK, FBXO21, TRUB2, MYO5A, MTRFR, TM9SF2, HSP90B1, RAB39B, TMEM65, ZNF649, UTP4, ZFP64, ERCC2, TFAM, INSYN2A, EBP, SLC7A4, MAST1, CPNE7, ABCC1, HCN4, MAPK8, EFNB3, STRN4, NUP50, TRAP1, HTR7, LRRC28, LGI1
Column: elife-70779-fig8-data2.xlsx-Raw_enrichment_results-Unnamed_241
Caption: of the adjusted p-value of each term. See also Figure 8—source data 1 and **Figure 8—source data 2**  Enrichment results of the genes in the consensus module (colored ‘turquoise’)

Genes (368): PKP2, IGFBPL1, SRSF6, RYR1, TMEM59L, SLC27A4, ALG12, DAGLA, DRG1, SAMD10, CACNA1G, RANGAP1, GIT1, PHOSPHO1, CHAF1B, FEN1, LYSMD4, TOM1, APOOL, SMIM17, PLPPR1, FANCF, SBF1, VPS33A, SLC7A1, MBOAT7, WDHD1, MAPK1, PSMD13, SLX9, PPFIA2, NMRK2, SYNGR1, USP5, DACT1, HS6ST3, NUP50, FXYD6, BTBD10, CELF5, SCARB1, FMNL1, PABIR1, ZNF233, GLTPD2, CD27, LMNTD2, DNASE1L1, KCNIP2, ZNF544, GLG1, FAAP24, BMP4, TOP1, TMEM121B, BCAT1, TMEM70, NIP7, CCDC91, TSHZ3, CACNG4, DEAF1, UBAP1, ADCY9, SLC38A6, KSR2, ERCC6, UBE2L3, TOX3, ZNF248, ORC6, MAPK6, FXYD7, DZIP1, RHBDL1, TANGO2, MCAT, LPIN2, NIPSNAP1, KLHL10, TNK1, RNPS1, ARK2C, TXNDC16, EBF3, ATP6V0C, MRPL42, TLK2, MLLT3, SLC35G1, ACTR5, PI4K2A, INSL3, ZMYM3, RITA1, BLTP3B, PLXDC1, STRN3, LMO1, HTR7, GRK2, GRIN3A, ALDH1A2, KRABD5, PDXK, DDX3Y, ZNF630, TAFA2, GALC, ZNF41, VCPKMT, SPTBN4, DGAT2, ATP6V0D1, PPM1E, TLE6, ECD, GDPGP1, NDUFAF5, SBNO1, PIP5K1B, MICU3, TMEM117, ATP6V1C1, ZG16B, TBC1D25, ANKRD54, PLD6, ATCAY, KIF11, TTC9B, PNPLA3, OTUD5, TVP23A, HDIP1, MED26, GATD3, ZWILCH, PCCA, NTN4, RIC3, MCOLN1, MYRFL, TEF, NOMO1, OR13J1, TRAF3, AKAP10, NOMO3, CATSPERZ, RIMBP2, TCF20, PTRH2, SPATA2L, KCNAB3, TMEM191B, TRUB2, ACOT4, RTBDN, MYCBP2, BAIAP3, GRIN2D, ZNF407, CHGA, TIMM50, CSNK2A1, ZNF521, OPCML, TOR1A, DLG4, UBE2G1, C19orf12, TTC7B, WASHC2A, CHUK, GGA3, PRDM11, FAM110A, AP1M1, SLC25A17, GABARAPL1, GGN, TMEM62, DKC1, SP6, PPP2R1A, SPRING1, JHY, HACD3, TRAPPC2, PPTC7, ZNF174, EIF1AX, ULK3, TYW2, MARK4, NDN, VRK1, KCNH2, SLC26A11, RAB6A, GNG2, NFE2L1, THAP11, TXNDC11, TTLL12, WASF3, NUDT11, UBXN6, UBXN2B, RIC8B, OSBPL8, MAZ, GLS2, PDXDC1, APLP2, KCNC1, KCNC3, CA10, FARSA, DNM1, CHRNA7, TCEA2, SNX32, POLR2C, CLTC, FAM219B, RAC3, TNFRSF13C, SPRYD3, UBE2L5, GTSE1, IPO5, POU6F1, MARK2, WNT5B, ERCC2, SESN3, GRIA3, PCNT, PPP1CA, AQP3, CCN3, ZNF304, ZNF219, AP2A2, HMCN2, TMLHE, DDX25, LRRC56, PWWP2B, PLEKHD1, ZSCAN5B, KPNB1, XRCC1, SPATA7, LZTS3, SOX1, AURKA, NKRF, ZNF569, DKK3, TSNARE1, WDR37, VPS35, TMEM179, PRDM15, CCNF, PEG3, SNAP29, CYB561, GSE1, PUS1, MTRF1, TSPOAP1, HACD1, SLC38A8, CDC50B, AGAP4, GID4, TRO, DRG2, POLR1G, SLC35E4, VAMP2, ZNF30, CAPN12, PHYHIPL, ALDH1B1, CHRDL2, LIAT1, GABRG3, NCS1, RBM18, DPF1, HDHD2, CELF6, EEF2K, NUDT21, MAPK3, NPTN, MORN4, HIF1AN, TMEM191C, C1GALT1C1, KCNG2, PNPLA5, RNF6, TMEM8B, TM2D3, USP35, FBXL15, ZNF628, PIP4K2B, CPNE7, RAP2A, KPTN, ACSL4, ZNF74, DLEU7, ZER1, ATP9A, GSK3A, ZNF484, ATXN7L3, DDX21, KATNAL1, UBE2Z, SLITRK1, RNF43, BEGAIN, DAAM1, RNF41, SHC2, PRMT7, TUBA1B, PTPRE, ANKRD52, OPRL1, GRIK4, RDH13, GNG13, BSCL2, KRT18, GMPR2, SRC, MAP3K14, SHOC2, TDRD12, GLT8D2, ZNF33B, SLC9A7, TRIM72, FAM110B, LIG4, SLK, ZNF597, NCR3LG1, EPS8L2, SLC47A1, CATSPERG, OTOGL, FKRP, RTN2, LDHC, LAPTM4B, CLP1, R3HDM4
Column: elife-70779-fig8-data2.xlsx-Raw_enrichment_results-Unnamed_242
Caption: of the adjusted p-value of each term. See also Figure 8—source data 1 and **Figure 8—source data 2**  Enrichment results of the genes in the consensus module (colored ‘turquoise’)

Genes (365): GLE1, RSPO4, NONO, CAMSAP3, RUSF1, ASAH2B, DOK4, SLC66A2, PTRH2, CDH2, ZNF582, MAP2K1, NARS2, ADRA2A, CARMIL2, ZNF597, TRUB2, GCH1, MBTPS1, RNF139, GPRIN2, SCG5, EPS15L1, RABGAP1, APBA1, GGN, ZNF48, RTN2, OGDHL, GATD1, LMTK3, TCEA2, TRIM37, EIF3L, IRS2, GLRA2, SDCBP, DCUN1D2, EPS8L1, SPTBN4, FAAP24, PKP3, DPF1, UBQLN2, PITPNM1, PPM1E, SMIM45, CERK, PLCXD1, BAAT, NLGN2, VWA8, SLITRK5, GALR1, TMEM38A, ASPDH, ARID3C, RORA, GPR137C, BMS1, DENR, DAAM1, MPPED1, HS6ST3, SLC27A4, TTI1, SMC2, PFKP, STK24, ATL1, JPH1, RAB40C, GALNT9, RCCD1, DDX55, SMPD3, EPB41L3, GNPNAT1, SYN1, CDK16, NUMBL, TBC1D10C, LOC102724594, NOL6, CDK8, ZNF180, MED6, PPM1H, CAPN12, CLEC16A, DLK1, LCTL, HSPA8, ANKRD52, AVPI1, BMAL1, CA10, LMO1, HPS6, PRRT2, ACTR6, WDR24, ACE, ZNF549, ST13, HLCS, TDRD12, SCN4B, C16orf95, TANC2, TRPM2, USP12, UBL4A, ALKBH5, KIF21A, HK1, ANKRD13D, CORO6, CNTNAP3, ZSCAN29, CACNG1, TCERG1L, NMRK2, CCNE1, NALCN, ST8SIA5, AMDHD1, PPME1, KCNJ11, ZNF610, LASP1, ADAMTS8, GSTO2, CDC50B, CDIP1, NTN4, TXNRD1, SLC12A6, ZDHHC5, SLC7A4, PTPRT, RTL6, EXOC6, TEDC2, ARIH1, RFC5, PRIM1, BMERB1, RRN3, APBA2, CSTF1, ZFP64, NACC1, VPS26B, SIM2, NPAS1, ERICH5, XIAP, RNFT2, KISS1R, DIAPH2, FXYD7, SPRY3, KLHL9, CNKSR2, UBE2L3, FTSJ1, CSDC2, METTL15, FLCN, NYNRIN, SEMA6B, TTLL12, ORC6, PABIR1, GATD3, ACVR1B, TMEM121B, KLHL22, HDIP1, GPR68, TBKBP1, KCND1, SPRED3, SPINT2, SCARF2, BRI3BP, SPNS2, OGFOD1, ZNF267, ZC3H7A, FASN, DGCR6, SLC37A1, SPTY2D1, EPS8L2, LMNTD2, MPP1, ZNRF1, RPS6KA4, KRAS, EIF4ENIF1, DYRK1B, ERCC2, MGAT3, PEX26, ENDOV, PCSK2, ZDHHC2, CA4, CDON, KIF11, PITPNM3, ARHGDIG, CWF19L1, RANGRF, FAM219B, ADARB1, NTS, CTIF, RCOR2, RAP2A, CDR2, STAM, MUC6, ZNF711, TBC1D22A, ABTB3, RASD2, CS, FEN1, AMN, PNPO, PLBD2, UNKL, TRIM66, RUNDC3A, ZNF235, RIMS2, SEPTIN6, PNMA1, DESI1, SRXN1, OTUD5, USP22, UBL3, ABCA3, C11orf58, CACNB1, C10orf95, SPOP, B3GLCT, INPP5A, INTS5, PI4K2A, DNAJC9, TGM1, PRPH, RNASEH2B, YWHAB, PHOSPHO1, NETO2, MTHFD1, CYP2C8, C11orf68, JKAMP, HSPH1, DRG2, ADGRB1, GSPT2, GNB5, MAST1, YBX2, ASS1, OPA3, PPP1R16B, PYDC1, MAP3K14, FLYWCH1, TERF2, MOV10L1, CCIN, CABP7, CEP170B, CD276, OBI1, SYT13, KLHL26, USP20, AP4S1, CUX2, RPP25, RINL, PPFIA2, CCDC6, ACLY, ERVK3-1, GABRB3, ALOX12B, XRRA1, ZNF25, CRHR1, UBE2Z, VPS53, PPM1F, SLC38A1, IGFBPL1, PDPK1, CACNA1H, VAMP1, CIC, SLC35F4, ATG9B, PTPRR, EIF2S3B, PAK3, NAPA, TTC9C, UBXN2B, TCF25, TDP1, CCDC106, SLX4, PNPLA3, SERGEF, EDC4, SPATA2L, HMCN2, IPO5, LILRB5, DDRGK1, PROSER3, TBCEL, OTUB2, TBC1D31, OSBP2, TLE5, FBXL14, RAB3A, FOSB, SUPT16H, EEF2, IGFBP6, MAPK1, GPATCH1, ENO2, DEAF1, MMD, BCL11B, GRB2, WNT11, FZR1, CNTN5, MMP17, POLR1G, HCN2, ZNF749, FAR2, SPRYD3, EBF3, WNK2, CALM1, GNAO1, PDZD7, TBC1D13
Column: elife-70779-fig8-data2.xlsx-Raw_enrichment_results-Unnamed_243
Caption: of the adjusted p-value of each term. See also Figure 8—source data 1 and **Figure 8—source data 2**  Enrichment results of the genes in the consensus module (colored ‘turquoise’)

Genes (364): SLC6A15, ZSWIM4, VTI1A, SDR9C7, INCENP, BRAP, STS, SRSF6, NSMAF, PI4KA, ASS1, FGF22, SLC27A4, HS3ST2, GDAP1, GRIPAP1, ASXL3, NOPCHAP1, LDHC, IGFBP6, CSTF2T, PGAM5, RAP2A, PARD6A, TAFA5, TTC7B, ZNG1F, PCDH19, ALKBH6, APPBP2, PISD, ULK1, EIF5, SORCS3, CRHR1, FANCA, EVPL, TRPC6, ARMH4, APBA1, AMFR, KATNAL1, TSHZ3, HNRNPL, ZWILCH, HSDL1, ADISSP, MC1R, WDR88, MIP, CDKN2A, RASSF7, TBC1D24, RPP25, INPP5J, SYT5, SYT15, ARC, MTHFD1, ZNF534, TOLLIP, FAM209B, RABGGTA, SLC32A1, GVQW3, ZNF549, KCNC1, FAM117A, RBFOX2, FBXO31, LRP3, TRIM66, TMTC1, GNPNAT1, MAPK1, SLC35E1, SPRYD4, SNN, VPS35, SULT4A1, CORO7, FBXO34, RANGAP1, FBXL19, THUMPD1, KL, SCN2B, CYP26A1, ABCB9, TNFRSF13C, NRIP3, RBM11, RBM23, ZNF667, MRPS16, AAGAB, ZFP90, AP1S2, ELK1, CALR, LOC102724594, GLTPD2, SLITRK5, PRDM4, PGAP6, CSNK1D, CA12, CDKN3, MEIOC, CRTC1, CALM1, PPP1CA, RBFA, NETO2, USP11, TIPE1, TOMM40, KITLG, MRTFB, KCNH4, LRP12, PTPN5, PVR, NPTX1, DGCR2, BTBD10, GLB1L3, NEU3, KNDC1, LBHD1, SMARCA1, TMEM65, POP1, SUMO3, SCRT2, BBC3, FKBP1A, WDR24, EGR2, NOMO3, RPUSD4, EGLN2, WASF3, IPO5, RTN2, OTUB1, G6PD, KRABD5, ABCD2, FBXO27, UPF3B, SKIDA1, CLMP, KREMEN2, CYP46A1, NRXN2, CACNA1C, ZFP91, TSPOAP1, SLC35C1, SQLE, CFAP410, CACNB1, CYB561, CATSPERG, MYBBP1A, CEND1, BCAS3, PRDM12, CHM, FAM156A, TAMALIN, FLYWCH1, TAOK3, PARG, AHNAK2, PRR15L, NIN, ZNF416, IFFO1, NOS2, P4HA3, PCCA, KATNB1, TLL2, RGS9, KCNJ12, OPCML, SPINT2, AVPI1, MAMDC2, PITRM1, PSMC4, DYRK1A, TMEM200C, TGFBR3L, ALDOB, TMEM223, SLC68A1, B3GLCT, ALOXE3, LRRC37B, KICS2, ZBTB25, LRRC56, ZSWIM9, TM7SF3, PEX26, JPH3, MIEF2, COX11, NDEL1, STRBP, GPR107, JKAMP, ZFYVE27, SYS1, STAC2, DGKH, PITPNM1, CDK5, ITFG1, YPEL1, OSBP2, COL2A1, TTC9, NRIP1, ACY3, EXOC6, CCNF, LPCAT4, FGF14, LTBP4, PTCHD1, TOM1L2, SIX4, NCR3LG1, FBXL16, PIP5K1C, UBE2L3, TCERG1L, BMERB1, BBS4, TENM4, DMKN, CCDC92, SLC16A8, PRSS3, SENP3, PPP4R4, ZBTB7A, EIF1AD, SPRED3, OCEL1, KCNA4, PDE4C, CHRNA7, FAM161B, CYP24A1, ZSCAN22, INSYN1, PTPRT, INTS6, IFT38, KCND1, GNE, SPPL2C, NEURL4, YPEL2, FOSB, PKNOX1, SAMM50, SPTAN1, RASL11A, RBP5, FAM241B, GNA11, SMG8, EXOSC6, SDCBP, CNTNAP3, HLCS, GATD1, TP53TG3D, TEX29, DYM, IGLON5, SPATS2, SEZ6L2, OCRL, SACK1G, CREBL2, PPRC1, RTL1, BFSP1, MYO5A, ARL2BP, VPS37A, NUP50, DOLK, FMN1, THYN1, GLYR1, ESRP2, UBE2I, MYG1, PHOSPHO1, STK24, ZFP1, PRC1, RTL5, SNAP29, MBD1, CCDC88C, GALT, ADSL, RET, GNAZ, PCBP3, SEPTIN3, SREBF2, PSMD12, SULT2B1, HDIP1, DCX, QPCTL, ASGR1, SPOP, GABRA5, NOVA1, PANX2, GPATCH1, EPN1, GNPTAB, OPRL1, TUBGCP4, KCNG2, AACS, MPPED1, MAPK8IP3, GAS6, GLE1, SRP54, SC5D, NIPSNAP3B, POLR2E, TUBA8, EPS8L2, FAABTP, ZXDB, FBXW8, SFXN3, SCAMP5, LENG9, GEMIN4, DMWD, DCT, PORCN, ELK3, WNT8B, ZNF33A, MEGF8, DPYSL4, FAM120A
Column: elife-70779-fig8-data2.xlsx-Raw_enrichment_results-Unnamed_244
Caption: of the adjusted p-value of each term. See also Figure 8—source data 1 and **Figure 8—source data 2**  Enrichment results of the genes in the consensus module (colored ‘turquoise’)

Genes (360): CEP126, SLC25A42, EML1, NXPH3, NSMAF, UBE2R2, GLE1, TTC9C, TXNDC11, CAPN12, GALR2, NRIP1, DEAF1, NLGN2, PTPN20, IGFL4, RRP7A, NOP56, ABHD12B, AARS1, KCNJ11, ZER1, SRPRA, GGN, P2RX6, NOS2, BAIAP3, CBLN4, FGF14, FOXRED2, PRR14L, TP53BP1, TESMIN, TRPM2, ANKRD27, LANCL3, TBC1D10C, RAE1, HCN4, MAPK8IP1, NFE2L1, ZNF610, CHGA, ARSL, RPS6KA5, NRBF2, PACSIN2, DESI1, MYADM, CLDN6, USP31, CBARP, ACBD4, FKBP4, KAZALD1, ZNF529, HSP90AA1, TM9SF3, CDK17, PPP6R1, MTRFR, SLC38A6, NOP9, MRTFA, ZNF213, SORL1, SMIM45, TEDC2, NLRP2, AAGAB, BRSK2, GJD2, CALCOCO1, TAC3, SLC66A2, COPB1, ATP6V0C, SIRAL2, FGD1, ORC6, SOX1, MAPRE2, THAP11, CAPN5, ARL14EP, PIGQ, WSCD2, SLC7A1, STX1B, USP25, DCLRE1A, STK24, COASY, ADAT1, PALM, VPS26B, ZFPM2, C17orf107, SLC7A6, WASHC5, SKA1, CDH3, ITFG1, DLG4, RINL, CHAMP1, ZNF584, NOLC1, FAHD1, MAPK1, SERGEF, PUS1, COL13A1, NPHS1, CHRM5, PSMC4, SPTAN1, MEIS3, DKC1, GPR12, AKAP5, PHKB, STOML1, NTS, PGAP4, PPP1R37, PTMS, DNAJA3, LBHD1, TUNAR, COMMD3, JPH3, PTPA, ITGA3, PGBD4, NAGPA, FBXO34, FXR2, FBXL20, FITM2, LRRC37A, AKAP11, PSCA, VPS33B, NONO, GPR19, KLF9, LRP3, DMWD, ZNF416, FBXL16, CAPRIN2, SPRYD4, LMNTD2, CLTC, TRMT61A, IPO7, GPI, TMEM25, WNT3, XPOT, AGAP3, SUDS3, PNPLA3, ZIK1, ACAD8, SSTR2, STK32C, TEX30, ZC2HC1A, CA4, PHF24, ANKRD42, GNB1L, PSMD12, TMEM97, RTL6, DEF8, PFKM, FTSJ1, MTMR7, GATD1, FAM110A, TPBGL, BAIAP2, SLX4, CEND1, PPM1F, FBXO22, RHOT1, SSBP4, DAAM1, EIF4ENIF1, ZBTB25, USB1, BMP4, BCR, TUBGCP2, FLRT1, GRAMD1B, AKAP10, YPEL1, ZNF33B, TOM1, ZNF30, NRIP3, ZNF267, MC1R, SNAPC2, CSNK1G1, DYRK1A, MATK, ZNF41, DDX3Y, TMEM143, HIF1AN, NIPAL2, RBP4, PPP2R2D, GNG13, PRDM12, DIAPH2, CX3CL1, DBP, MED26, ZNF546, NCS1, CSTF2, KCNH3, SNAP29, RAPGEFL1, CRK, POLR1E, ADAD2, GEMIN7, REXO5, METTL2A, SLC35F4, CLTCL1, TMEM132C, SRSF6, GABRG3, ELAVL2, ZDHHC13, CCDC47, NOMO1, VPS35, GLS2, MYH10, B3GLCT, CLSTN3, SAMM50, ASAH2, BABAM1, KCTD13, GID4, TM9SF2, HTR2C, PCNT, SLC2A13, NDEL1, C12orf75, KITLG, NYNRIN, ZFP28, PGM2L1, ACTR1A, RTN3, EXOSC2, DYRK1B, HLF, XIAP, HECTD4, SHROOM2, NT5DC3, TRHDE, SEC23B, ACY3, CCDC86, QPCTL, ZFYVE27, HPRT1, STRN3, RASGRP2, RBBP7, CDC25B, CHODL, NETO2, PTPRM, DENND1A, MED21, TUBA8, JAG2, NR4A1, PPP3CB, INSM2, AKR1E2, TUBB3, TBC1D25, FBXO21, PPP1R3F, PRDM15, FRY, SFRP5, ZNF582, TESC, ANKRD24, PANX2, ADNP2, TMEM272, RAB40B, CBX7, C15orf61, CIAPIN1, MAP3K9, OCRL, DCLK1, WFDC2, ARPP19, ACTR5, CITED1, PNPLA5, PPP1R1A, DZIP1, CST6, RASGEF1A, BCAS3, NUDT4, SORCS1, CYP2A6, KLHDC4, CCDC120, PSPC1, COQ6, SPTY2D1, GLB1L2, TAL2, MYPOP, SLC7A8, RAD23A, ZNF169, PTPRS, RRP1B, TVP23B, HS6ST3, UBE2Z, DKK1, PHLDB3, NUMBL, FZR1, PRKACA, SLX9, DCC, CA8, TTC7B, CDC50B, RNF139, RNF43, AP2A2, ZNF134
Column: elife-70779-fig8-data2.xlsx-Raw_enrichment_results-Unnamed_245
Caption: of the adjusted p-value of each term. See also Figure 8—source data 1 and **Figure 8—source data 2**  Enrichment results of the genes in the consensus module (colored ‘turquoise’)

Genes (361): ZFAND5, ALKBH6, CTR9, KCNS2, ARVCF, ZNF835, AKR1C1, GLB1L3, LRRC37A2, PORCN, BICD1, PRKCG, RPS6KA5, CDKN3, MTHFD1, USP25, STMN2, MAP3K10, KLHL33, CDCA5, ASAH2B, MMP15, TP53TG3D, SREBF2, L3MBTL1, LY6K, CTU2, PGAP3, NPIPA7, BRMS1L, FGF9, CALY, ZFTA, NOS2, CSTF2, ISLR2, CDC6, TINCR, IER2, SLC37A1, INSC, DEGS2, PTPN5, MUC6, BMS1, PDE1B, ZNG1E, SAMD14, KCNC2, PDXDC1, TANGO6, RAI2, MOAP1, SKOR1, UBL3, NXPH3, PHKB, UBQLN2, NAB2, UTP14A, ZIK1, TMEM266, ALKBH5, MTMR4, SIRAL2, GRIN2D, ABCF2, AP2A2, SF3B2, EFNB2, TUBG2, TRMT2B, PSMD7, ASB8, SLC1A6, C17orf75, PABIR2, CTXN1, ZNF382, ZNF280B, GTPBP3, HCCS, ELL, CABIN1, CIAPIN1, GPR68, DGAT2, F7, ELK1, RASD2, DBNDD1, CA8, HDIP1, MCAT, NHSL2, GLT1D1, PMEPA1, CLVS1, WDR74, PTF1A, DOC2A, STIP1, DGCR6, FRY, CDYL2, MISP, SLC2A14, CDH3, ANKS1B, SCARB1, AIFM2, DNAJB5, NAA20, GPATCH1, APAF1, TMEM121B, ADARB1, RSPO4, HNRNPL, ZBTB25, FOXRED1, POLR2A, MIEF1, TNK1, RGS6, DMWD, GPI, CRTAM, CORO1C, SQLE, CHODL, TBC1D24, PAK1, TEX30, EIF4G2, BTRC, LGI1, RNF20, RASSF7, SFRP5, PDK2, TMEM38A, DDX28, CAMTA2, CLCN7, MPP1, RAD23B, APP, CA4, ZNF530, DGKZ, ALG1, P2RX6, NOVA2, C2CD4C, DNAJC24, NTHL1, COG1, ZNF780B, ATOH7, RAB40C, USP12, ATCAY, B3GAT1, HS6ST3, PRR14L, RNF157, INO80C, SV2B, SACK1G, PRPF40B, SBF1, PPP1R16B, C15orf61, TIGD7, SPRED3, SEMA4G, MAP2K5, NUAK1, RLIM, ZER1, PDXK, CD276, PDPK1, SYT15B, DPYSL4, GSKIP, FUT1, EPS8L2, DENND6B, IGHMBP2, SEPTIN5, ZNF671, TBC1D13, BORCS8, ALG12, TRAP1, DMKN, SPTB, PTRH2, ZNF132, GNG13, BICDL2, JKAMP, KLHDC4, TUSC1, BSCL2, MGRN1, PPP1R3E, LDAF1, BRSK1, DEPDC5, PITPNM1, TRIB1, UBAP2, GALNT9, ADNP2, ZWINT, CACNA1H, ERCC6L2, ACOT8, NUDT4, NUDT10, SYNDIG1L, OXR1, PPP1R13B, MFSD12, GAL, RAB15, GH1, GNAZ, SLC12A6, GCAT, PANK2, SUMO3, SFXN2, TRUB1, CNTN1, MAP2K4, SLC35F4, PCCA, TRAF3, SPOP, VAPA, SLIT1, GSPT1, BMAL2, SLC25A17, APPBP2, MAP1A, MRPL42, PPM1F, SAMM50, ARMH4, SPTAN1, PNPLA3, GNS, HMCN2, NYNRIN, CYP2A7, KLHL13, CAMK2G, PACSIN2, FBXO21, POLR2C, PDCD2L, MEAK7, STS, SBNO1, SLC43A2, NELL1, ABCC8, RAE1, B3GALT5, MYH10, MBD2, TM9SF2, PNMA8C, TXNDC16, NOVA1, NOG, NLK, LONP2, MEIS2, PTPRA, CDKN1B, WDR45, QTGAL, SRRM4, SARM1, RPRML, SHD, FIBCD1, DTX1, PDGFRL, WDR13, SCN3B, UBE2Z, SHISAL1, RDH13, HEXIM1, PRIM1, RHNO1, SERP2, ZNG1F, PDGFD, SOHLH2, MOB2, SYTL2, MYZAP, GBF1, TIMM50, NUDT14, LHX2, GNB3, FBXO10, NOS1, ORC6, PTGES3, AP4S1, SLC8A2, ZNF239, ENTREP2, YWHAB, PIF1, KLHL35, KPNA2, LDHC, MBOAT7, POLD3, TLK2, SMARCA1, PRPF19, XPNPEP1, PRSS8, CHP2, MYPOP, UBE2L3, ESYT1, KRT18, NRG4, ASB6, CYB561, OXGR1, ATP2B1, ZNF575, EFNA2, ITFG1, PPP1R37, EGLN2, ZNF667, GOLGA7B, ARCN1, SLC25A22, NKPD1, SHBG, NBEA, PWWP2B, PVALEF, ATP7B, ATP6AP2
Column: elife-70779-fig8-data2.xlsx-Raw_enrichment_results-Unnamed_246
Caption: of the adjusted p-value of each term. See also Figure 8—source data 1 and **Figure 8—source data 2**  Enrichment results of the genes in the consensus module (colored ‘turquoise’)

Genes (353): HAS3, ALDH1A2, DOLK, REX1BD, N4BP1, FAIM2, JHY, MAPK1, SLC25A16, GRIN3A, SAMD14, KCNAB3, ZNF181, RTL6, ATP8A2, CCDC92, AP1G2, DAAM1, PABPC1L2B, PSD3, NCR3LG1, SLC2A3, DGAT2, GNAS, CACNG8, INPP5A, THEM6, PANX2, KSR2, PEX26, SGSM1, TFF3, PKNOX1, FBXO27, SEC23A, HEXIM2, SVOP, CYB561, FRMPD1, CHRM1, WDR7, ST8SIA2, STRN3, CYP1A1, TIMM8A, NAPG, TOLLIP, KCNC1, ASS1, MAGED1, DGKE, UBE2D1, LRRC20, ZER1, SMIM45, MATK, PEG3, HAP1, BMERB1, MAPK8IP2, MAPK8IP3, LTBP2, C2CD4C, MMP17, B9D1, PLPP7, WASHC2C, CALM3, BECN1, TOMM34, RAB22A, SLC35A2, NSMCE3, MIEF2, ZFP3, PHKB, SEPTIN5, GRIA4, TBC1D13, RASL11A, TOP1, SIAH3, FRMPD4, CHRM4, THNSL1, GRIK1, FAM234B, TTLL12, INSYN1, COL6A1, PGRMC1, MAP1S, IL11, SLC39A6, ANKRD54, APP, CSTF2T, AP2A2, APPBP2, BTBD6, SUGT1, STRN4, CA4, COCH, ZBTB7A, PKMYT1, CFAP61, SPOP, IGFBP6, MARK4, RFPL2, DEAF1, ZNF280B, SIN3B, EIF2S1, DHDH, SPINDOC, BLOC1S3, FBXL16, SIRPA, TDRD9, PEAK1, RILP, CCDC184, CCDC88C, SPRED1, MAPK8, PNMA8C, ATP1A3, KRABD4, KL, PPP1R12C, ZNF630, PRIM1, ZNF503, TIRAP, TOR1A, ZNF213, ATP6V0C, GLG1, GSG1L, DNM1L, MUC6, PRPSAP1, RYR1, POLE, GATD3, COX10, MAGIX, LRP3, ZNF658, GFRA1, PPP1R1A, CYRIB, VMA12, ANKS1B, IQSEC3, DDX54, PPP5C, RAB39B, UBE2I, NXPH4, EBP, KCNK4, OR2C1, SHISA9, GTSE1, ST13, UNC119, ZNF324B, ARHGDIA, PPIP5K1, CHRDL2, ZNF780A, TOMM5, TMEM186, HCN2, ANO5, ANO1, ZSCAN18, RBFOX2, CTSA, GNAZ, ADRA1D, NLGN2, DCUN1D2, RAB26, ADCYAP1, MSL1, GLB1L2, MAGEE1, SMIM17, CDH13, PSD, PHOSPHO1, HSD11B1L, PDCD2L, SLX9, NAALAD2, CTU2, TANGO2, EFNB2, BRI3BP, RTN1, SYT1, ADCY9, CACNA1A, RAB27B, WIZ, VPS35, CCNA1, CORO2B, WNT11, SLC35G1, USP5, NOS1, SPHK2, CIT, AKAP5, NUDT4, GCH1, NCAN, TSPAN9, RNF41, WARS1, SPTY2D1, DDX6, SRP54, GNB1L, GLCE, SCML2, NCAM2, CHPF2, FXR2, TMEM132A, ARMCX5, DEPDC5, GATD1, KPNB1, NSF, TLCD3B, TESMIN, SMNDC1, KCNK15, TCP11L1, SBF1, AQP11, ARMH4, GPHN, PCCA, NALF1, TRIM72, TTC9B, HEY1, YPEL1, POLR2C, TTC9C, SDR9C7, NTN4, CHODL, FSD1, DUSP8, VCP, SCN4A, ZXDB, EIF4G2, UBR7, GLYR1, GALNT18, NPIPA9, PPP1R9B, GJD2, YWHAZ, ZNF367, CSNK2A2, ACE, XRCC1, ZNF530, PACS1, CRYM, PSMD11, RAP2A, TANGO6, LENG9, OXGR1, FRAT1, STK32C, AMDHD1, AKR1C2, SSTR2, AS3MT, CLIP3, MAB21L1, BLTP3B, GPR137C, UBAP1, POMT1, RET, CRTAC1, NALCN, DCAF4, ELAVL1, WASHC5, PDCD7, PNPLA3, DPF1, PLK5, PDZD7, RSPO2, DYRK1B, USB1, ZDHHC13, PDK2, TBC1D30, KIRREL2, DDRGK1, DOC2B, GGH, MOSPD1, BCL11B, BCR, C9orf40, GOLGA7B, PLAA, MEIS2, SIAE, ADSL, ARHGAP36, ABITRAM, SPRN, NUP50, PIP4P1, VPS51, KPTN, PRICKLE1, FADS6, CDT1, FGF8, BCAS3, ZNF134, AMN, POLR3B, SKOR1, PTHLH, MAP2K4, TMEM97, NETO2, PLPPR3, KATNAL1, KIAA0513, PRMT7, SCAI, SMG8
Column: elife-70779-fig8-data2.xlsx-Raw_enrichment_results-Unnamed_247
Caption: of the adjusted p-value of each term. See also Figure 8—source data 1 and **Figure 8—source data 2**  Enrichment results of the genes in the consensus module (colored ‘turquoise’)

Genes (359): DACT3, CKMT1B, SULT4A1, SIRAL2, FOXRED2, ZNF529, CS, SDR9C7, BLTP3B, TOLLIP, KCND1, MEIS2, SLC25A15, USB1, ERCC6, PROSER3, PGAM5, POLRMT, PMM2, FRAT2, GSE1, ARG2, SPOCK2, PTGES3L, YARS2, PNMA8A, CAPN1, IGHMBP2, UNC79, CNNM2, ZNG1C, DUSP5, QPCTL, TM9SF3, LIN7A, MYO16, MPPED1, MYG1, CHTF8, ZNF174, CHRNA7, ANKRD24, CLDN6, MED16, STEEP1, UBE2O, RFC5, KIRREL3, SLC37A1, MYRFL, SLC9A7, B3GAT1, ZNF541, PLD3, ZNF749, KCNMA1, EXOSC3, SACK1G, LRRC37A3, CALML3, DOLK, MMP15, KLHL26, KRTAP5-1, NELL1, AMDHD1, TUBGCP2, CBFA2T3, NELL2, TRAPPC6B, MUC6, WDR74, CHORDC1, PLCXD1, USP20, TMEM74, MAGED4B, MAPK1, EIF3L, WDHD1, FOXJ2, SLC25A17, GRIK5, EPS15L1, ZFP90, ULK1, ELK3, HES7, ZNF181, NXPH3, LINGO2, FLT3, CDT1, MRPL42, LBHD2, GSG1, IRGQ, IPO5, FTSJ1, RACGAP1, AACS, ANKRD52, BICDL1, CNMD, MAP3K10, CNNM1, AIRE, ZNF544, MRTFB, PPP1R9B, UBE2L5, TRAPPC2, GLA, CCDC91, WNT11, GLCE, LENG9, SBK1, GDPD1, HPS4, PWWP2B, RANGAP1, MARK2, DBP, AMBRA1, SP6, L3MBTL1, TFAM, R3HDM2, EEF2K, FSIP1, ZNG1E, ZFR2, LRRC28, NLRP2, ELAC2, MSANTD4, VAPB, SLC25A22, RAPGEFL1, HS3ST3B1, U2AF1, AREL1, TLK2, PRMT8, LPL, USP47, RORA, PCNT, SERGEF, CATSPERZ, HSPA12A, WDR25, AGAP4, TBC1D13, GNPTAB, HSPA8, LONP2, SARM1, SHC2, CARMIL3, MAP3K14, AP4S1, SUPT16H, APP, VWCE, ARID3C, CDK8, LONP1, ACE, SLC38A6, CYP2E1, NALF1, HSPA5, SPINT2, TOM1, MAPK8IP2, ST8SIA3, RAP2A, ATRN, POMT1, DKK1, NDRG4, TOMM34, PEG3, UNKL, STOML1, FAM117A, AKAIN1, TP53RK, SLC38A8, ORC6, LRFN1, GPI, SMC2, AMER1, MPPE1, GALNT18, UBE3B, XYLT2, GNAZ, TRIP11, TSLIG3B, CHGA, GDE1, ZFYVE1, TPD52, EDN3, STRN3, ZNF74, KLF16, PYDC1, WDR13, XRRA1, TMEM245, ITFG1, NRGN, KIF23, PALM3, FBXO3, HAS3, TMEM229B, ASAP1, VWA8, CERK, SFXN3, OR2C1, RPH3AL, LMAN1L, TRIB1, SPRED1, HACD3, PPM1F, CYP46A1, OCEL1, INSM1, PDPK1, FRMPD1, SPTBN4, ARVCF, SLC9A6, RTN4RL1, EPS8L2, PCBP3, BRSK2, FBXL15, NBEA, BHLHE22, CASKIN1, RAB37, RIC8B, BAIAP3, UPK2, RTN3, KRTAP5-7, RBP5, RAB9B, PRNP, CTSA, GOT1, LIAT1, RAPGEF1, TM6SF2, ZNF706, GVQW3, NCAM2, CYP2C8, FGF14, MAFG, GNPNAT1, BCR, UNC13B, DEDD2, ASIC2, LRFN3, NPAS1, DAAM1, KCNH6, TAC3, PPP6R1, WDR7, DDX21, ACLY, CABIN1, KLC2, ATRX, HEMK2, RASGEF1A, PACSIN2, EFNB2, IDH3A, VMA12, LHB, ZNF324, KCNJ11, CORO7, PITPNM3, CDKL5, KCTD2, RITA1, NPM3, KCNN1, TMEM179, LINGO1, BRMS1L, PABPC1L2A, SPTB, HABP4, ERC1, SLC47A1, GPR158, STK35, LYNX1, ZNF551, CARNMT1, FLOT2, MOCOS, RTL10, TMEM191B, GPC3, TRIM37, MPND, JKAMP, KANSL2, IGSF22, RFPL2, VPS53, CRIP2, SMARCD3, STK26, TAOK3, GNG13, NUP50, MAPK3, SAMM50, PTPA, KCTD14, HTR2A, FKRP, FANCF, MARK4, CBLN1, ZNF134, ADAMTS10, GAS6, SLC35G6, ZNF628, HUNK, ZNRF1, ABCC1, PRDM12, FAHD1, METTL22, RPRML, SLC2A11, CACNA1F, FBXO27, APPBP2, SHBG
Column: elife-70779-fig8-data2.xlsx-Raw_enrichment_results-Unnamed_248
Caption: of the adjusted p-value of each term. See also Figure 8—source data 1 and **Figure 8—source data 2**  Enrichment results of the genes in the consensus module (colored ‘turquoise’)

Genes (361): ANKRD16, CCNP, B9D1, EIF3C, HUNK, NOMO3, SSTR3, TEDC1, BAG5, TMEM186, DESI1, MADCAM1, PPP1R12C, TAFA5, CCDC106, MLST8, ANO1, UBE2S, OTUB2, TIGD3, GPR107, MAPK8IP3, ADGRL1, ZBTB45, UTP4, PRR15L, MIS18A, GPRIN2, KCNIP2, SLIT1, ZNF213, RADX, ZNF671, NTN4, DGCR6, BAIAP2L2, NEU3, ABHD8, SLC38A1, CYP7B1, UNKL, BMP4, NALF2, CFAP410, DKK3, SPATA2L, RASGRP1, GEMIN4, NKRF, LYSMD4, ADAMTS5, NPHS1, WIPF2, ARVCF, USP11, IMPA1, SRP54, NAPA, NOP56, IRS2, NALF1, GLRA2, PNPLA3, ATG13, ZNF843, CIC, TOX2, DCAF10, TMEM38A, SETX, SLC2A14, AP2A2, CWF19L1, GVQW3, SPTBN4, RAB35, STT3A, CRYGN, DCLK1, MBTPS1, GOT2, ANKLE2, NCALD, GAD2, C16orf95, UBXN6, CCDC47, TBC1D22A, CTSA, TLL2, MN1, ZNF174, LRRC49, CHAMP1, RTN1, WASF3, KIAA0753, FSD1, ASB6, BCR, PIK3R2, RTL6, KBTBD7, PHKB, FGF22, IQSEC3, THUMPD1, ARSL, GPR176, CS, FBXO33, RAB2B, CBX5, CRHR1, C19orf73, RGS9, NOTUM, SPRING1, CFAP20, INA, CBFA2T3, DHX40, PANX1, CALY, RAPGEF1, POLR3A, LGMN, BEGAIN, KPNB1, CRTC1, KIFBP, WNT5B, GPX2, KCNMB4, DLG4, CSNK1G2, TMOD1, ZSWIM9, PDXK, MICU1, IDH3A, PIP5K1B, PARPBP, FOXRED2, PDHX, SYT5, FXR2, TMEM132E, LSM14B, IFITM10, SGSM2, ZFTA, ZWILCH, STK24, AFG3L2, RDH11, CHTF8, NAPB, NT5DC3, IPO5, CKMT1A, SPOP, SLC12A6, NUDCD1, TANGO6, KIF23, CYP1A1, NDEL1, ZNF658, MEIOB, KBTBD3, XYLT2, GPC3, USP27X, MOB2, SLC7A1, TOLLIP, BCAS3, GLS2, KCNH6, CACNB3, KAZALD1, RRP12, TMEM132B, SIX4, ZNF551, ZNF529, PDHA1, TAC3, MOAP1, FAR2, SCARF2, TOX3, ABTB3, KCNJ12, CA12, INPP5A, H4C16, PTPA, RBBP7, CACNA1H, PARN, B4GAT1, ADISSP, USP47, ESRRB, MAPKAP1, SUDS3, ZG16B, RBM20, PARP11, AP4S1, NEDD4L, CHRM1, COX10, DCAF11, ZBTB7A, CAPN5, PDK2, CATSPERG, EFNB3, PTPRM, RNF121, DPF1, ATP6V1B2, SLC12A5, CACNA1G, RUSC2, MMP15, FHOD3, CHGB, HSPH1, ZNF317, ADORA2A, STS, PPFIA2, ACTN1, PROSER3, SPRED1, DNAJA1, SGSM1, ZNF239, CLMP, PDZD8, HPRT1, SUCLA2, ITFG1, ZNF574, N4BP1, CYGB, DHDH, ELK3, SVIP, FOSB, PGK1, LY6E, SIRAL2, FRRS1L, GRIPAP1, LDHC, ANO5, LYPD5, CDK17, ATP2A2, PUS1, ST13, COL6A1, SCARB1, LTBP4, YJEFN3, SELENOV, YPEL2, ABCC8, RCOR2, FAM90A1, HIPK4, RUNDC1, TPCN2, DOLK, ERVK3-1, DGKH, IFT38, MLLT1, TAL2, IL17RA, TIMM50, ZNF772, UBE2D1, WSB2, PTGIS, TEX30, DRICH1, FADS6, FBXO34, INHBE, GNAZ, KCNH4, CYB561, PCDH8, GATD1, CDC50B, PCSK1N, DHRS13, C10orf95, CBLN1, TANGO2, POLR3E, ARMC7, GDE1, ALG8, TSLIG3B, PNMA8B, PTPN5, GTSE1, NAB2, LRFN1, ARMCX2, BRSK2, NR2E3, SYCE1, CHUK, TANC2, SYN3, DNAJA4, STRN4, PKP2, LRRC10B, ZNF48, DNAJA3, GALT, ESRRA, GNAS, SHANK3, NAP1L2, TTC19, CPLX3, BBC3, FHL1, CYRIB, HAPSTR1, SLC37A4, TTLL1, NMRK1, RAB15, PNMA1, PIGS, ASIC1, ADAT1, FXYD7, TSPYL2, R3HDM4, CEP170B, EBP, PKNOX1, PHYHIPL, CALM3, EFR3A, WARS1, DMWD, OGDHL, EXOSC2
Column: elife-70779-fig8-data2.xlsx-Raw_enrichment_results-Unnamed_249
Caption: of the adjusted p-value of each term. See also Figure 8—source data 1 and **Figure 8—source data 2**  Enrichment results of the genes in the consensus module (colored ‘turquoise’)

Paper: PMC9005191 (part 28 of 167)
